Gene lists read by software from the paper's tables and supplementary files (Rummagene). Names were converted to human gene symbols, whatever the organism studied; row order is not kept.

Genes (27): CCL11, CCL13, CCL16, CCL19, CCL2, CCL3, CCL5, CCL7, CCL8, CSF2, CXCL1, CXCL10, CXCL12, CXCL2, CXCL8, FLT3LG, IFNG, IL10, IL12A, IL12B, IL16, IL2, IL6, MIF, TGFB1, TNF, TNFSF11
Column: DataSheet_1.docx-0-Name; DataSheet_1.docx-2-Name
Caption: Click here for additional data file

Genes (29): CCR1, CCR2, CCR3, CCR5, CD44, CDC42, CDKN1A, CEBPA, CLEC4C, CSF1R, CXCR1, CXCR4, ERBB2, FAS, FLT3, ICAM1, ICAM2, IRF7, IRF8, ITGAM, ITGB2, LYN, NFKB1, PTPRC, RAC1, RELA, RELB, STAT3, TAP2
Column: DataSheet_1.docx-0-Name_1; DataSheet_1.docx-2-Name_1
Caption: Click here for additional data file

Genes (28): CD1A, CD1B, CD1C, CD1D, CD2, CD209, CD28, CD4, CD40, CD40LG, CD74, CD80, CD86, CD8A, FCER1A, FCER2, FCGR1A, HLA-A, HLA-DMA, HLA-DPA1, LRP1, TAPBP, THBS1, TLR1, TLR2, TLR7, TLR9, VCAM1
Column: DataSheet_1.docx-0-Name_2; DataSheet_1.docx-2-Name_2
Caption: Click here for additional data file

Genes (23): CCL1, CCL13, CCL15, CCL17, CCL2, CCL20, CCL22, CCL23, CCL24, CCL26, CCL27, CCL3, CCL4, CCL5, CCL7, CCL8, CXCL1, CXCL10, CXCL16, CXCL5, CXCL6, CXCL8, PPBP
Column: fimmu-07-00096.nxml--Unnamed_0
Caption: Among 38 chemokines investigated, chemokines such as CXCL8, CXCL**1**  Chemokine (protein) profiling of supernatants from RA-DC and Mo-DC stimulated with L. reuteri 17938-CFSCCL23CCL27CXCL16CXCL5CCL24CCL26CXCL6GROCXCL1CCL1CXCL8CXCL10CCL2CCL8CCL7CCL13CCL22CCL3CCL4CCL15CCL20CXCL7CCL5CCL17

Paper: PMC4794487
